Paper: PMC8692896
Gene lists read by software from the paper's tables and supplementary files (Rummagene). Names were converted to human gene symbols, whatever the organism studied; row order is not kept.

Column: thnov12p0976.nxml--Gene
Caption: Table **2**  The protein in mitochondria fractionLDHAHSPD1ETFASTAT3CYB5R3
Genes (5): STAT3, ETFA, HSPD1, CYB5R3, LDHA
